Source: Rummagene, which extracts columns of genes from supplementary tables. Genes are given as human symbols even where the study used another organism, and not in the table's order.

Genes (22): ATM, BRCA2, DDB1, ERCC8, FAAP100, FANCB, FANCE, FANCF, FANCG, FANCI, H2AX, MAD2L2, MDC1, MUS81, NBN, PALB2, POLH, RAD23A, RNF8, TOP2A, UBE2I, XPA
Column: djs177.nxml--Gene
Caption: as “the score” included only genes in the ATM, FA/HR, NER, and TLS pathways (**Table 2**)  Genes in platinum-specific DNA repair pathways that were used to construct the score*ATMH2AFXMDC1RNF8TOP2ABRCA2C17orf70FANCBFANCEFANCFFANCGFANCIPALB2MUS81NBNSHFM1DDB1ERCC8RAD23AXPAMAD2L2POLHUBE2I

Paper: PMC3341307
